Paper: PMC10691850
Source: Rummagene, which extracts columns of genes from supplementary tables. Genes are given as human symbols even where the study used another organism, and not in the table's order.

Column: pwad013_suppl_supplementary_table_s1.xlsx-Supplementary_Table_1-Unnamed_1
Caption: the lenti-Guide-Puro vector (Addgene, #52963). All the gRNA and protein sequences are listed in **Tables S1**  Click here for additional data file
Genes (9): SOX2, IL1RN, HBB, POU5F1, IL1B, IL1R2, HBG1, NAP1L1, HBG2

Column: pwad013_suppl_supplementary_table_s2.xlsx-Supplementary_Table_2-Supplementary_Table_2_Segment_coding_sequence_used_in_this_paper
Caption: (Addgene, #52963). All the gRNA and protein sequences are listed in Tables S1 and **S2**  Click here for additional data file
Genes (7): SRSF2, PSPC1, NIFK, NUCLEOLIN, SMN1, NPM1, NUP50
